Paper: PMC11733079
Source: Rummagene, which extracts columns of genes from supplementary tables. Genes are given as human symbols even where the study used another organism, and not in the table's order.

Column: JCMM-29-e70349-s001.docx-0-F2RL1
Genes (234): ANPEP, FANCF, HDAC8, BACE1, SOAT1, SREBF2, GSTM1, HPSE, MAPK1, PRSS1, DCK, GC, PTGES, PTGER2, DRD1, CNR2, CYP2D6, NR1H3, CDC25A, PTPN1, PRKCG, CES2, PLG, OPRM1, S1PR4, ALOX12, FDFT1, CCKBR, MAPK14, ALDH2, XIAP, ADORA1, CCR6, KCNA3, DYRK2, RRM1, PRKCA, ABCB1, NR1I2, CLK2, S1PR5, PRKCE, IDO1, PRKCH, F2, IGF1R, ALOX5, PTPRA, ADCY1, CYP2C19, CYP19A1, TLR9, ATP12A, IKBKB, TBXAS1, SERPINA6, GART, DYRK1B, NOS2, PPARG, RXRB, DHCR7, ATP6AP1, HAO1, G6PD, SRC, PPM1B, SLC6A2, REN, FABP1, PFKFB3, FGF1, ADRB2, LGALS8, HSP90AA1, CYP51A1, SRD5A2, OPRK1, BCL2, CES1, TRPV1, ADORA3, SLC6A4, DRD2, RXRG, JUN, PTPN2, NPC1L1, SHBG, PPARD, GLRA2, FOLR1, FGF2, CXCR1, ST14, FOLH1, LGALS4, TNF, NR1H2, PTPN6, DRD3, ADORA2A, MLNR, KDR, UGT2B7, HTR1B, HSD11B1, FASN, ACHE, PDE4B, TPH1, RARA, ATP2A1, CHKA, RORC, LNPEP, VAV1, PDCD4, PTGIR, PTGS2, MMP3, HTR2A, ADRA2B, LTB4R, HDAC1, GCG, RASGRP3, DHODH, HTR6, TYMS, BCHE, ADRA1B, TERT, MMP1, SQLE, IL1B, PPM1A, HLA-A, RXRA, DYRK3, FABP4, PCSK7, F10, PPARA, GRM2, FFAR1, PLA2G1B, PRKCB, CDK1, ATP1A1, CASP3, RARG, TTL, PDE4A, PGR, PTPA, AR, NR3C1, TRPV4, LSS, DGAT1, PTAFR, HDAC6, S1PR2, HTR2C, LGALS3, METAP2, OPRD1, PRSS3, PTGS1, MTNR1A, ADRA2C, MTNR1B, LIPG, CTSD, CHRM2, POLB, PTGDR2, VEGFA, TMPRSS15, GLRA1, MPI, SIGMAR1, PPP2CA, DHFR, MMP2, TOP2A, DPP4, ESR2, HSD11B2, VDR, PPP1CC, MMP9, PRKCQ, PTGER4, HMGCR, HTR2B, CLK4, PPP2R5A, CLK3, LIPC, CLK1, SLC46A1, FAAH, RBP4, BCL2L1, DYRK1A, F7, ESR1, IARS1, NR1I3, SRD5A1, CYP17A1, GLI1, PDE4C, ADRA2A, S1PR3, HSD17B3, PREP, CSNK2A1, ADRA1D, STAT3, RORB, RORA, PTGER1, EDNRB, SERPINE1, NR3C2, IL2, PTPN22, ADRA1A, RARB, PRKCD, S1PR1

Column: JCMM-29-e70349-s001.docx-0-FABP3
Genes (229): ADRA1A, RORB, DRD2, GCK, PTPRF, ATP1A1, BACE1, LNPEP, RBP4, ADRA2A, PTGDR, HSD11B1, HSD17B1, PPP2CA, GRB2, NPC1L1, CCKBR, CYP2C9, S1PR1, PTGDR2, ADRA1D, CYP1A2, HSD17B3, ADORA3, AMPD2, CYP2C19, TLR9, ECE1, SELP, HDAC1, RXRG, PTPN11, TRPV1, ADORA2A, PPM1B, PPM1A, ADAMTS4, SRD5A2, SELE, MPI, CCR1, ADRA2C, ATIC, DRD1, ELANE, DPP4, KCNA3, GLI1, ADORA1, THRA, VDR, AKR1B1, EDNRB, PGR, HIF1A, AKT1, MAPK1, ESR1, S1PR3, PTGS1, PTGER3, SHH, MMP8, TYMS, RARG, PTPN22, MTNR1B, MAPK3, HDAC6, CCR3, HSD11B2, ACE, GLRA1, HTR2B, PTAFR, STAT3, CTSD, ALOX12, RXRB, PIK3CA, CASP1, CYP17A1, ESR2, CDC25A, PIM3, PPARA, PDE5A, LSS, HMGCR, SLC6A4, MMP12, RARB, GART, PLA2G1B, F2, DRD3, AMPD3, MMP13, PTPN1, CASP8, CHRM2, PTPN6, NPPA, MAPK14, JUN, CTSA, AKR1B10, THRB, GRM2, CES2, PIK3CG, NR3C2, ADRB1, KDR, DLG4, HTR2C, SIGMAR1, BCHE, AR, FLT1, CYP19A1, SLC2A1, ANPEP, PTGER1, CTSS, PTGFR, SELL, SERPINE1, TOP1, GC, CNR2, C3AR1, FAAH, CASP3, SLC6A2, CASP7, MMP2, SRD5A1, CYP2D6, IMPDH2, RORC, P2RY12, SYK, F10, LIPG, PPARG, PTPN2, FABP1, PIM1, MMP9, PDE4A, DHFR, PLG, PDE4B, ALOX5, RXRA, PRKCD, TYRO3, CYP51A1, CASP6, BCL2L1, IMPDH1, GLRA2, FDFT1, SLC22A6, GNRHR, ADRB2, ALDH2, RASGRP3, CDK4, HRH1, ICMT, NR1I3, MTNR1A, AKT2, MME, HTR2A, RORA, ACP1, PRSS3, MMP3, CES1, ACHE, MDM2, TOP2A, PRKCB, CHKA, CXCR3, CDK6, METAP1, NR1H3, TBXAS1, FFAR1, IL2, FABP5, PRKCA, LTB4R, SHBG, NR1H4, BCL2, SMO, PDE4D, HTR6, MAPK10, ADRA2B, SLC6A3, MMP1, PPP2R5A, HTR1B, MMP10, SREBF2, ADRB3, RARA, PIK3CD, MAP3K14, KMT5A, NR3C1, PRKCH, LIPC, HCRTR1, HCRTR2, HAO1, REN, ADK, NR1I2, MDM4, TNF, SERPINA6, DGAT1

Column: JCMM-29-e70349-s001.docx-0-PRKCQ
Genes (152): TERT, PRKCG, GLRA1, GCG, F2, ANPEP, ALDH2, LTB4R, IL1B, BACE1, TMPRSS15, TLR9, LIPG, ADRB2, TPH1, AKT1, PRKCE, ELANE, ADRA2B, S1PR1, CXCR1, POLB, ATP1A1, LNPEP, SLC10A2, S1PR4, HRH1, SLC46A1, SLC2A1, ADRA1D, DHFR, FOLR1, MMP13, VAV1, DGAT1, HTR6, FDFT1, HSD11B1, PPP2R5A, SLC19A1, CES2, NR3C1, AR, PTAFR, CYP2D6, ADRA1A, TRPV4, SERPINE1, ATP2A1, CNR2, CCR3, MMP9, IL2, KCNA3, SELE, KDR, NPC1L1, MLNR, ATIC, PDE4D, ADORA3, PTPN2, PRKCD, METAP2, PTPA, ADAMTS4, BCL2L1, F2RL1, NOS2, F11, PRSS3, OPRK1, SELL, SERPINA6, PTPN22, DHODH, STAT3, PRKCQ, HTR1B, HTR2C, CTRC, TYMS, TTL, BCL2, KIT, ATP6AP1, GRB2, SRC, OPRM1, PPP2CA, CASP3, F10, EGLN1, PDCD4, VDR, HLA-A, CCR6, PTPN1, HMGCR, SF3B3, NR3C2, IARS1, S1PR3, PTGDR2, HSD11B2, FPGS, ABCB1, ADORA2A, SCARB1, PRKCH, ADCY1, GRM2, FLT3, LTA4H, LIPC, GSTM1, PLA2G1B, TBXAS1, IKBKB, ADRA2A, PRKCA, FGF1, GART, RORC, PCSK7, ADRB1, PPM1B, SSTR5, ADRA2C, FOLH1, PPP1CC, DRD1, MMP12, PTGS2, JUN, GLI1, ADRA1B, SELP, SQLE, CSF1R, HTR2A, TRPV1, PTGER1, CYP19A1, PRKCB, S1PR5, FFAR1, HTR2B, PPM1A, STAT6, GLRA2, PLA2G4B

Column: JCMM-29-e70349-s001.docx-0-ADCY1
Genes (149): DRD1, BCL2L1, TPH1, IL2, GCG, KDM4A, HTR4, BCL2, CAPN1, GRB2, ADRB1, BACE1, KDM4E, PLG, CYP19A1, F2, PRKCE, PTGES, GIPR, SLC6A3, PTPN2, PLA2G2A, HSD11B1, NR3C1, GLRA1, PPARA, ADORA2A, SERPINE1, KCNA3, SSTR5, SLC19A1, PRKCD, AOC3, NR3C2, SLC6A2, PPARG, S1PR3, PRKCA, GLI1, SELE, ALDH2, GSTM1, CYP2D6, TRPV4, SIRT3, TACR2, PTPA, CNR1, VDR, ADRA1D, PRKCG, SLC10A2, KDR, OPRK1, F10, ADRA1A, HTR6, EPHA2, SIRT1, HTR1B, JUN, RORC, SLC46A1, PLA2G1B, KDM6B, TLR9, FOLR1, S1PR5, GLRA2, ADCY1, PTPN1, PTGER1, FOLH1, TERT, ADRA2B, CES2, HRH1, DHFR, LIPG, AR, CXCR1, PDE5A, TYMS, ATP1A1, DNMT1, PTGS2, LTA4H, FGF1, MMP9, VAV1, DRD3, CCR3, LIPC, PDE4D, PTPN22, PPM1B, PRSS3, SQLE, SLC6A4, STAT3, HMGCR, IARS1, ADRA2A, FFAR1, AURKA, SERPINA6, PRKCB, F2RL1, MMP2, HTR2A, PPM1A, PRKCH, PPP1CC, PTAFR, ADRA2C, PPP2CA, NOS2, ADORA3, TBXA2R, AKT1, CYP2C9, DRD2, DHODH, TTL, SLC2A1, HTR2B, FDFT1, PCSK7, S1PR1, GART, HSD11B2, METAP2, HTR2C, KDM4C, LTB4R, ATP2A1, SF3B3, FLT3, OPRM1, PFKFB3, PPARD, PRKCQ, PPP2R5A, MLNR, CTRC, HSD17B1, S1PR4, ADRB2, SELL

Column: JCMM-29-e70349-s001.docx-0-S1PR4
Genes (170): RORC, GCK, PDE4D, CNR2, GLRA2, ECE1, S1PR4, PLA2G1B, FDFT1, NPPA, CMA1, CTSA, MMP12, ESR1, HTR2C, CASP8, ADRA2C, GLI1, VDR, FOLR1, JUN, ADORA1, ADRA1B, ABCB1, BACE1, PTAFR, AKT3, HMGCR, VAV1, FOLH1, F10, XIAP, PPM1B, PLA2G2A, AMPD2, APP, ATP2A1, ADRB2, P2RY10, PRKCA, SELL, PLA2G4A, GPR174, KCNA3, SLC10A2, PPP2R5A, LIPC, DRD3, EDNRA, ESR2, REN, STAT3, DRD2, DHFR, PPARA, NR3C1, CCR6, ADRA1D, NR3C2, PCSK7, BCL2, F2RL1, GCG, METAP2, CES2, TRPV1, PTPA, ADRA2A, ADRA1A, AR, PRKCE, IKBKB, HTR1B, PLA2G4B, IARS1, AKT1, GSK3B, TERT, DGAT1, CYP2C9, PTPN2, LNPEP, OPRD1, AKT2, TRPV4, PTGFR, EDNRB, ADRA2B, MAP3K14, S1PR5, PDE4B, SQLE, ATP1A1, PPP1CC, LTA4H, HSD11B2, OPRM1, CTRC, CXCR1, PDE5A, ANPEP, GLRA1, OPRK1, HDAC1, SELE, EGLN1, PPARG, SF3B3, S1PR1, SLC2A1, GSTM1, CASP6, ADCY1, PRKCD, TMPRSS15, TPH1, LTB4R, F2, TTL, CASP3, MLNR, PFKFB3, PTPN22, PIK3CA, SLC19A1, HTR6, SRC, ATP6AP1, AOC3, TLR9, MMP2, DRD1, PPP2CA, MMP9, GCGR, ITGAL, SERPINA6, CYP19A1, CYP2D6, CASP7, HDAC6, HTR2A, PRKCH, PRKCQ, GART, HSD11B1, LIPG, PDCD4, PPM1A, PRSS1, TYMS, MMP1, PTGER1, NOS2, BCL2L1, CYP1A2, PRKCB, PTPN1, DHODH, POLB, PTGS2, IL2, IL1B, FGF1, NPC1L1, PRKCG, SLC46A1, MMP13, HTR2B, S1PR3

Column: JCMM-29-e70349-s001.docx-0-BCL2
Genes (157): METAP2, PTPN2, EDNRA, ATP1A1, MMP13, IL1B, KDR, STAT3, PPP2R5A, PRKCD, S1PR1, TTL, FOLH1, PTPA, HMGCR, OPRD1, CA13, HTR2C, NR3C1, PTPN1, PRKCA, IL2, GRB2, IARS1, PDE4D, ITGA4, ALDH2, MLNR, TBXAS1, MMP2, HTR2A, TRPV1, CYP2D6, SQLE, CCR6, IMPDH1, TERT, DRD2, TLR9, JUN, VAV1, FKBP1A, OPRK1, PPM1A, CA7, DUSP3, S1PR3, HSD11B2, PCSK7, CXCR1, HTR2B, PTGER1, SELL, IKBKB, ADRA1D, PRKCQ, FDFT1, RORC, VDR, DRD3, PRKCH, SYK, TRPV4, HTR1B, P2RY10, PRSS1, PPP2CA, ACE, PDE4A, HSD11B1, PRSS3, CA9, GSTM1, ADRA2C, PDCD4, MMP8, PDE5A, F2, PRKCB, DRD1, BCL2L1, CA5B, PRKCG, PRKCE, MMP12, NR3C2, ADRA1A, GCGR, GLRA1, S1PR4, SERPINE1, ADRA2B, CNR2, F10, KCNA3, GSK3B, CTRC, ABCB1, GPR174, POLB, ATP6AP1, CYP19A1, S1PR5, PLA2G1B, CA6, HSD17B1, PLG, FPGS, GART, FGF1, FKBP4, ADAMTS4, PDE4B, SF3B3, IMPDH2, GCG, PLA2G2A, PPP1CC, TYR, F2RL1, DHODH, NOS2, SELE, PPM1B, PTGDR2, ATP2A1, GLI1, CASP1, ATIC, CASP3, ADCY1, BACE1, SERPINA6, CA5A, NRP1, HTR6, SLC2A1, CA1, FFAR1, CA12, PTAFR, MMP9, GLRA2, ADRA2A, KCNH2, PTGS2, MMP10, CA4, TYMS, RPS6KA5, CA2, ADRA1B, DHFR, AR, OPRM1, CA14, MME

Column: JCMM-29-e70349-s001.docx-0-F2
Genes (202): CTSD, EGLN1, TBXAS1, UGT2B7, IGF2R, ATP1A1, TLR9, PHF8, PTPA, ADRB3, G6PD, HDAC3, ITPR1, SLC33A1, FDFT1, GSK3B, TACR3, PRKCG, ADORA2A, CTSB, GRB2, CTRC, CAPN1, PLK1, CPT1A, PTGS2, ROCK2, ANPEP, SERPINE1, ACLY, FOLH1, PCSK7, DPP4, ADRB2, PRKCD, SLC5A1, POLB, NR3C2, PDE4D, PPARA, MTOR, PTGER2, PTGFR, GLRA2, LNPEP, SLC2A1, GLI1, ITGAL, BACE1, PRKCE, PDE4B, FFAR1, AKR1B1, MMP10, P2RY12, DRD3, PPP2CA, ITPR3, IKBKB, GPR55, IARS1, SLC1A2, HTR2A, LPAR2, PTPRA, PGD, PTPN2, SLC6A13, SLC6A1, PRSS1, LCK, ALDH2, EDNRB, PTPRC, ADCY1, PRKCB, CDC25B, INPP5A, HTR2C, FABP2, LPAR5, KDM2A, AKT1, VAV1, XIAP, OPRK1, CHRNA7, CTSE, CASP1, AR, ADRA2C, PRKCQ, ADRA2A, ATP2A1, MLNR, ALOX5AP, SERPINA6, SLC18A3, HAO1, F2RL1, BCL2L1, LPAR6, SLC5A2, NPC1L1, ADRB1, ADRA1A, HMGCR, HSP90AA1, HTR1B, ADRA1D, IMPDH2, GSTM1, OPRD1, AGTR1, SLC6A11, TYMS, VDR, S1PR1, NR3C1, HSD11B2, LPAR1, MMP8, MMP12, MMP13, SIGMAR1, KDM5C, DRD1, DRD2, PPP2R5A, FABP5, PRKCA, HSD11B1, TTL, PTGDR2, VEGFA, ESR2, PDPK1, HTR6, FABP4, GLRA1, ENPP2, STAT3, KCNA3, LPAR3, PTPN1, IL2, MMP2, ADORA3, ADRA2B, IGF1R, PDE5A, PPM1A, PPP1CC, RORC, HLA-A, SQLE, CYP2D6, HPSE, MVD, HRH3, ADORA1, CDC25A, METAP2, FGF2, S1PR5, PRKCH, IMPDH1, FGF1, LGALS8, TRPV4, TERT, F10, AGTR2, PPARD, FABP3, ITGA4, ESR1, ABCB1, SLC10A2, KDR, CCKBR, HTR2B, EGFR, S1PR3, MMP9, MMP3, PPARG, LTB4R, SLC1A1, LGALS3, GABRR1, JUN, LPAR4, PTAFR, PPM1B, CES2, PTPN22, SRD5A1, OPRM1, LGALS4, SLC22A6, F2

Column: JCMM-29-e70349-s001.docx-1-elements
Genes (397): C3AR1, F2, ADRA1D, FABP1, HTR4, GIPR, CCKBR, LSS, ACHE, CDK1, HDAC6, PDE4D, SIRT3, RPS6KA5, ACLY, DYRK3, PTPN2, ITGA4, PIM1, TMPRSS15, ADORA2A, PLA2G4B, IKBKB, DRD1, CTSA, AURKA, TPH1, PTGER1, PDE4B, FGF2, PTPN1, SRD5A1, PTGFR, SIRT1, AGTR1, TYMS, PTGER3, ADRA2B, PRKCH, HDAC3, KDR, PLK1, MAPK14, OPRM1, STAT3, TERT, FLT3, CXCR3, RXRB, BCL2L1, NOS2, TLR9, EGFR, SIGMAR1, RORA, ALOX5AP, KDM6B, CDK4, CTSB, CYP2D6, SRD5A2, DRD3, ALDH2, SLC6A4, F2RL1, FAAH, CA1, SLC5A2, AGTR2, GABRR1, MMP8, FASN, CASP8, ADRA1B, LIPG, RARG, S1PR5, CDC25B, DPP4, PPARG, HTR2C, SLC5A1, HSD17B3, CES2, GRB2, SSTR5, SLC22A6, PGD, DYRK1B, GNRHR, CCR6, ECE1, ENPP2, CHRM2, HDAC8, EPHA2, FOLR1, ATIC, PLA2G1B, IL2, HTR2B, PIK3CA, SLC6A1, SERPINE1, MMP13, HPSE, GSK3B, ESR2, NPPA, AMPD3, ADK, G6PD, SHBG, ABCB1, GCK, RXRG, CTSD, PDCD4, PTGER4, GCGR, PTGER2, CAPN1, PGR, NR1I3, KDM4A, PTPRF, MPI, BCL2, PTPN6, F7, HSP90AA1, NR1H4, HTR6, ATP2A1, MMP1, CYP2C19, PFKFB3, MMP3, RARB, KDM4C, PTGS1, KCNA3, CA6, DCK, RXRA, JUN, SRC, LPAR3, DLG4, OPRD1, NR3C2, IDO1, TRPV1, SMO, PRSS3, BACE1, LTA4H, GCG, HTR1B, CLK3, IMPDH1, CLK2, GPR55, KCNH2, MAPK1, GART, CCR3, CDC25A, FKBP4, PLA2G2A, FFAR1, TBXA2R, CA9, HRH3, PLA2G4A, MMP2, AMPD2, RBP4, CYP2C9, ELANE, LNPEP, CYP1A2, ACE, IGF2R, IGF1R, HSD11B2, PRKCG, ANPEP, PPARD, PRKCB, CASP1, SLC6A13, ADRB3, PPM1A, CTSS, FABP5, CNR2, SLC10A2, AKT1, CXCR1, LPAR1, FLT1, ITPR3, ROCK2, NR1H3, S1PR2, SLC6A3, ADRB2, PDPK1, DUSP3, LCK, CYP51A1, CA7, NPC1L1, CMA1, ADAMTS4, ESR1, THRA, SQLE, CHRNA7, BCHE, HSD17B1, LPAR2, ALOX5, MAP3K14, HSD11B1, MAPK10, SERPINA6, FABP4, SLC18A3, EGLN1, LGALS3, CTSE, S1PR3, METAP2, TBXAS1, MTNR1A, S1PR1, POLB, KDM5C, DHCR7, PPARA, AR, AKT3, CA2, CA5A, NR1I2, FABP3, RORC, LTB4R, PTPRC, SREBF2, PDE5A, FOLH1, TYR, SHH, DNMT1, MVD, SLC19A1, SELE, AKR1B1, VEGFA, VDR, CASP7, UGT2B7, PIK3CD, INPP5A, CHKA, PLG, FKBP1A, THRB, ALOX12, RRM1, FABP2, MLNR, RARA, NR3C1, ATP12A, FDFT1, KMT5A, PCSK7, STAT6, ATP6AP1, CASP3, PIK3CG, CSF1R, REN, DHODH, CTRC, ADORA1, GLRA1, VAV1, PRKCE, PTPA, DHFR, GLI1, NRP1, PTPRA, PTAFR, APP, DYRK1A, DRD2, NR1H2, PHF8, RORB, PDE4A, TYRO3, PRKCA, OPRK1, SLC6A2, SELP, HLA-A, SOAT1, MAPK3, CYP17A1, DGAT1, PTPN22, PTPN11, HRH1, ITGAL, F11, GRM2, MMP10, F10, ADRA1A, ITPR1, TOP1, PPM1B, IL1B, ADRA2A, PRKCQ, AKR1B10, RASGRP3, MDM2, PTGDR, CNR1, GC, AKT2, PDE4C, ATP1A1, SLC2A1, HCRTR1, HIF1A, ADRB1, SLC46A1, ADCY1, MTNR1B, CES1, SELL, ICMT, SLC33A1, PRSS1, FGF1, HDAC1, IMPDH2, CCR1, CPT1A, EDNRB, CDK6, MME, MMP12, GSTM1, ADORA3, SCARB1, SLC1A2, MTOR, HCRTR2, PREP, LGALS4, TACR3, ADRA2C, PTGES, PPP2CA, XIAP, PTGIR, PTGDR2, CA4, EDNRA, HAO1, PIM3, MMP9, TOP2A, ACP1, SYK, MDM4, LIPC, PRKCD, PTGS2, HMGCR, TNF, TRPV4, HTR2A, AOC3, CSNK2A1, KIT, P2RY12, CYP19A1

Column: JCMM-29-e70349-s001.docx-1-GABRA3_GABRB2_GABRG2
Genes (30): CLK1, CASP6, CA12, LPAR5, P2RY10, FANCF, IARS1, PPP2R5A, KDM2A, LPAR6, METAP1, S1PR4, CA14, KDM4E, GLRA2, TTL, LGALS8, CA13, TACR2, ST14, SLC6A11, FPGS, GPR174, PPP1CC, DYRK2, LPAR4, SF3B3, SLC1A1, CA5B, CLK4

Column: JCMM-29-e70349-s001.docx-2-Unnamed_1
Genes (10): STAT3, IL1B, EGFR, PPARG, TNF, BCL2, SRC, AKT1, MAPK3, CASP3
